Gene lists read by software from the paper's tables and supplementary files (Rummagene). Names were converted to human gene symbols, whatever the organism studied; row order is not kept.

Genes (12): BTNL2, EBF2, F2, F2R, FGF2, FOXO4, LDHB, MEF2C, NTRK2, S100A4, SMYD1, SOX2
Column: elife-62203.nxml--Upstream_regulator
Caption: core analysis. Eight possible activated upstream regulators and four inhibited upstream regulators were identified (**Table 4**)  Ingenuity pathway analysis upstream regulators.All possible upstream regulators where expression log ratio > 0.5, ABS(Z-score)>2, p-value<0.05, and agreement between predicted activation state and directionality of regulator’s gene expression, compiled using IPA core analysis for ScxLinDTR vs WT at day 28 post-repairActivated in ScxLinDTRS100A4F2BTNL2EBF2F2RNTRK2SOX2FGF2Inhibited in ScxLinDTRFOXO4MEF2CSMYD1LDHB

Paper: PMC7850622
